Gene lists read by software from the paper's tables and supplementary files (Rummagene). Names were converted to human gene symbols, whatever the organism studied; row order is not kept.

Genes (1310): AARD, ABCB10, ABL2, ABRA, ACAP2, ACBD3, ACBD6, ACBD7, ACKR1, ACTA1, ACTL6A, ACTN2, ACTRT3, ADAM15, ADAMTS4, ADAMTSL4, ADAR, ADARB2, ADCY10, ADCY8, ADGRB1, ADHFE1, ADIPOR1, ADIPOR2, ADORA1, ADSS2, AGO2, AGT, AHCTF1, AIDA, AIM2, AKR1C1, AKR1C2, AKR1C3, AKR1C4, AKR1C8, AKR1E2, AKT3, ALDH9A1, ANGEL2, ANGPT1, ANGPTL1, ANKRD16, ANKRD45, ANKRD46, ANP32E, ANXA13, ANXA9, APCS, APH1A, APOA2, APOBEC4, AQP10, ARC, ARF1, ARFGEF1, ARHGAP30, ARHGEF11, ARHGEF2, ARHGEF26, ARID4B, ARL14, ARMC1, ARNT, ARPC5, ARV1, ASAP1, ASB13, ASCL5, ASH1L, ASPH, ASPM, ASTN1, ATAD2, ATF3, ATF6, ATP13A3, ATP13A4, ATP13A5, ATP1A2, ATP1A4, ATP1B1, ATP2B4, ATP5F1C, ATP6V0D2, ATP6V1C1, ATP6V1G3, ATP8B2, AVPR1B, AXDND1, AZIN1, B3GALNT1, B3GALNT2, B3GALT2, B4GALT3, BAALC, BATF3, BCAN, BCL6, BEND7, BGLAP, BHLHE22, BLZF1, BNIPL, BPNT1, BPNT2, BRINP2, BRINP3, BROX, BTG2, C1orf105, C1orf115, C1orf116, C1orf198, C1orf21, C1orf226, C1orf35, C1orf53, C1orf54, C1orf56, C1orf74, C2CD4D, C4BPA, C4BPB, C8orf34, C8orf44-SGK3, C8orf76, CA1, CA13, CA14, CA2, CA3, CA8, CACNA1E, CACNA1S, CACNA2D4, CACYBP, CADM3, CALB1, CALML3, CALML5, CAMK1D, CAMK1G, CAMSAP2, CAPN2, CAPN8, CAPN9, CASQ1, CATSPERE, CCDC166, CCDC181, CCDC185, CCDC190, CCDC3, CCDC50, CCN4, CCNE2, CCNL1, CCSAP, CCT3, CD1A, CD1B, CD1C, CD1D, CD1E, CD244, CD247, CD46, CD48, CD55, CD5L, CD84, CDC123, CDC42BPA, CDC42SE1, CDC73, CDH17, CDK18, CDNF, CELF2, CELF3, CENPF, CENPL, CEP170, CEP350, CERS2, CFAP126, CFAP141, CFAP418, CFAP45, CFH, CFHR1, CFHR2, CFHR3, CFHR4, CFHR5, CGN, CHCHD7, CHD7, CHI3L1, CHIT1, CHML, CHMP4C, CHRAC1, CHRM3, CHRNB2, CHTOP, CIART, CIBAR1, CKS1B, CLDN11, CLK2, CLVS1, CNBD1, CNGB3, CNIH3, CNIH4, CNST, CNTN2, COA6, COG2, COL14A1, COL22A1, COLEC10, COLGALT2, COP1, COPA, COPS5, COQ8A, COX20, COX6C, CPA6, CPN2, CPNE3, CPQ, CR1L, CR2, CRABP2, CRB1, CRCT1, CREB3L4, CREG1, CRH, CRISPLD1, CRNN, CRP, CRTC2, CSMD3, CSPP1, CSRP1, CTHRC1, CTSE, CTSK, CTSS, CYB5R1, CYC1, CYP11B1, CYP11B2, CYP7A1, CYP7B1, CYRIB, DAP3, DARS2, DCAF13, DCAF4L2, DCAF6, DCAF8, DCLRE1C, DCP1B, DCST1, DCST2, DCSTAMP, DDR2, DDX59, DECR1, DEDD, DEGS1, DENND1B, DENND3, DENND4B, DEPTOR, DERL1, DESI2, DHTKD1, DHX9, DIP2C, DISC1, DISP1, DNAAF11, DNAH14, DNAJC5B, DNM3, DPM3, DPT, DPY19L4, DPYS, DRC8, DSCC1, DTL, DUSP10, DUSP12, DUSP23, E2F5, EBAG9, ECHDC3, ECM1, ECT2, EDARADD, EDEM3, EEF1D, EFNA1, EFNA3, EFNA4, EFR3A, EGLN1, EIF3E, EIF3H, EIF5A2, ELF3, ELK4, ELOC, EMC2, ENAH, ENPP2, ENSA, ENTREP3, ENY2, EPHX1, EPPK1, EPRS1, ERC1, ERICH5, ERO1B, ESRP1, ESRRG, ETNK2, ETV3, ETV3L, EXO1, EXOC8, EXOSC4, EXT1, EYA1, F11R, F13B, F5, FABP12, FABP4, FABP5, FABP9, FAM107B, FAM110B, FAM135B, FAM163A, FAM171A1, FAM177B, FAM20B, FAM43A, FAM78B, FAM89A, FAM91A1, FASLG, FBH1, FBXL14, FBXO28, FBXO32, FBXO43, FCAMR, FCER1A, FCER1G, FCGR2A, FCGR2B, FCGR2C, FCGR3A, FCGR3B, FCMR, FCRL1, FCRL2, FCRL3, FCRL4, FCRL5, FCRL6, FCRLA, FCRLB, FDPS, FER1L6, FGF12, FH, FIRRM, FLAD1, FLG, FLG2, FLVCR1, FMN2, FMO1, FMO2, FMO3, FMO4, FMOD, FNDC3B, FRMD4A, FSAF1, FSBP, FZD6, G0S2, GABPB2, GALNT2, GARIN4, GATA3, GATAD2B, GBA1, GCSAML, GDAP1, GDF6, GDI2, GEM, GFUS, GGH, GGPS1, GHSR, GJC2, GLI4, GLMP, GLRX2, GLUL, GML, GMPS, GNB4, GNG4, GNPAT, GOLPH3L, GOLT1A, GON4L, GORAB, GP5, GPA33, GPAA1, GPATCH2, GPATCH4, GPIHBP1, GPR137B, GPR160, GPR161, GPR20, GPR25, GPR52, GREM2, GRHL2, GRINA, GSDMC, GSDMD, GTPBP4, GUK1, H2AC25, H2BC26, H3-3A, H3-4, HAPLN2, HAS2, HAX1, HCN3, HDGF, HEATR1, HES1, HEY1, HGH1, HHAT, HHIPL2, HHLA1, HLX, HMCN1, HNF4G, HNRNPU, HORMAD1, HRNR, HSD11B1, HSD17B7, HSPA14, HSPA6, IARS2, IBA57, IDI1, IDI2, IER5, IFI16, IGFN1, IGSF8, IGSF9, IL10, IL15RA, IL19, IL20, IL24, IL2RA, IL6R, IL7, ILDR2, ILF2, IMPA1, INAVA, INSRR, INTS3, INTS8, IPO9, IQGAP3, IRF2BP2, IRF6, ISG20L2, ITGA8, ITIH2, ITIH5, ITLN1, ITLN2, ITPKB, IVL, IVNS1ABP, JMJD4, JPH1, JRK, JTB, KCNAB1, KCNB2, KCNH1, KCNJ10, KCNJ9, KCNK1, KCNK2, KCNK9, KCNMB2, KCNMB3, KCNN3, KCNQ3, KCNS2, KCNT2, KCNV1, KCTD3, KDM5B, KHDC4, KHDRBS3, KIAA0040, KIAA1614, KIF21B, KIF26B, KIFAP3, KIN, KIRREL1, KISS1, KLF10, KLF6, KLHDC8A, KLHDC9, KLHL12, KLHL20, KLHL38, KMO, KPLCE, KPRP, KRTCAP2, LACTB2, LAD1, LAMB3, LAMC1, LAMC2, LAMTOR2, LAPTM4B, LARP4B, LAX1, LBR, LCE1A, LCE1B, LCE1C, LCE1D, LCE1E, LCE1F, LCE2A, LCE2B, LCE2C, LCE2D, LCE3A, LCE3B, LCE3C, LCE3D, LCE3E, LCE4A, LCE5A, LCE6A, LEFTY1, LEFTY2, LEKR1, LELP1, LEMD1, LENEP, LGALS8, LGR6, LHX4, LHX9, LIN9, LINGO4, LMNA, LMOD1, LMX1A, LRATD2, LRP12, LRRC15, LRRC31, LRRC34, LRRC52, LRRC69, LRRC71, LRRCC1, LRRIQ4, LRRN2, LRTM2, LSG1, LTAP1, LY6D, LY6E, LY6H, LY6K, LY9, LY96, LYN, LYNX1, LYPD2, LYPLAL1, LYSMD1, LYST, MAEL, MAF1, MAFA, MAL2, MAP10, MAP1LC3C, MAPK15, MAPKAPK2, MARCHF1, MARCHF2, MARK1, MATN2, MB21D2, MBNL1, MCL1, MCM10, MCMDC2, MDM4, MECOM, MED30, MEF2D, MEIG1, METTL13, METTL18, METTL25B, MEX3A, MFN1, MGST3, MIA3, MINDY1, MISO1, MIXL1, MLLT11, MME, MMP16, MNDA, MOS, MPC2, MPZ, MPZL1, MR1, MROH1, MROH5, MROH6, MROH9, MRPL13, MRPL24, MRPL47, MRPL55, MRPL9, MRPS14, MRPS21, MRPS28, MSC, MSTO1, MT1HL1, MTBP, MTDH, MTERF3, MTFR1, MTMR11, MTR, MTSS1, MTX1, MUC1, MYBL1, MYBPH, MYC, MYNN, MYOC, MYOG, NAALADL2, NAPRT, NAV1, NAXE, NBN, NCALD, NCEH1, NCF2, NCOA2, NCSTN, NDRG1, NDUFAF6, NDUFB5, NDUFB9, NDUFS2, NECAB1, NECTIN4, NEK7, NENF, NES, NET1, NHLH1, NIBAN1, NID1, NIPAL2, NIT1, NKAIN3, NLGN1, NLRP3, NMD3, NME7, NMNAT2, NMT2, NOS1AP, NPHS2, NPL, NPR1, NR1I3, NRBP2, NRROS, NSL1, NSMAF, NSMCE2, NTAQ1, NTMT2, NTPCR, NTRK1, NUAK2, NUCKS1, NUDCD1, NUDT5, NUF2, NUP133, NUP210L, NVL, OAZ3, OBSCN, OC90, ODF1, ODR4, OLAH, OLFML2B, OPA1, OPLAH, OPN3, OPTC, OPTN, OR10J1, OR10J5, OR10K1, OR10K2, OR10R2, OR10T2, OR10X1, OR10Z1, OR2B11, OR2C3, OR2G2, OR2G3, OR6K2, OR6K3, OR6K6, OR6N1, OR6N2, OR6P1, OR6Y1, OSGIN2, OSR2, OSTN, OTOL1, OTUD6B, OTUD7B, OXR1, P2RY1, PABPC1, PACC1, PAG1, PAPPA2, PAQR6, PARP1, PARP10, PBX1, PBXIP1, PCNX2, PCP4L1, PDC, PDE7A, PDP1, PEA15, PEAR1, PENK, PEX19, PEX2, PFDN2, PFKFB2, PFKFB3, PFKP, PGBD5, PGLYRP3, PGLYRP4, PHC3, PHF20L1, PHLDA3, PHYH, PI15, PI4KB, PIGC, PIGM, PIGR, PIK3C2B, PIK3CA, PIP4P2, PIP5K1A, PITRM1, PKHD1L1, PKIA, PKLR, PKP1, PLA2G4A, PLAAT1, PLAG1, PLCH1, PLD1, PLD5, PLEC, PLEKHA6, PLEKHF2, PLEKHO1, PLXNA2, PM20D1, PMF1, PMF1-BGLAP, PMP2, PMVK, POGK, POGZ, POLR2K, POP1, POU2F1, POU5F1B, PPFIA4, PPOX, PPP1R12B, PPP1R15B, PPP1R42, PPP2R5A, PRCC, PRDM14, PRDX6, PRELP, PREX2, PRG4, PRKCI, PRKCQ, PROSER2, PROX1, PRPF18, PRPF3, PRR9, PRRC2C, PRRX1, PRSS38, PRUNE1, PSCA, PSEN2, PSKH2, PSMB4, PSMD4, PTDSS1, PTGS2, PTK2, PTP4A3, PTPN7, PTPRC, PTX3, PUF60, PYCR2, PYCR3, PYDC2, PYGO2, PYHIN1, QSOX1, RAB13, RAB25, RAB29, RAB2A, RAB3GAP2, RAB4A, RABGAP1L, RABIF, RAD21, RAD52, RAD54B, RALGPS2, RALYL, RAP2B, RASAL2, RBIS, RBM12B, RBM17, RBM34, RC3H1, RCSD1, RDH10, REN, RFX5, RGL1, RGS1, RGS13, RGS16, RGS18, RGS2, RGS21, RGS22, RGS4, RGS5, RGS7, RGS8, RGSL1, RHBG, RHEX, RHOU, RHPN1, RIDA, RIIAD1, RIMS2, RIPK2, RIT1, RMDN1, RNASEL, RNF139, RNF187, RNF19A, RNF2, RNPEP, RO60, RORC, RPL22L1, RPL30, RPL7, RPP38, RPRD2, RPS20, RPS27, RPS6KC1, RPTN, RRM2B, RRP15, RRS1, RSPO2, RTP2, RUMY1, RUNX1T1, RUSC1, RXFP4, RXRG, RYR2, S100A1, S100A10, S100A11, S100A12, S100A13, S100A14, S100A16, S100A2, S100A3, S100A4, S100A5, S100A6, S100A7, S100A7A, S100A8, S100A9, SACK1A, SACK1H, SAMD12, SAMD7, SBSPON, SCAMP3, SCCPDH, SCNM1, SCRIB, SCYL3, SDC2, SDCBP, SDCCAG8, SDE2, SDHC, SDR16C5, SEC16B, SEC61A2, SEC62, SELE, SELENBP1, SELL, SELP, SEMA4A, SEMA6C, SEPHS1, SERPINC1, SERTAD4, SETDB1, SF3B4, SFMBT2, SFT2D2, SGK3, SH2D1B, SH2D2A, SHARPIN, SHC1, SHCBP1L, SHE, SHISA4, SIPA1L2, SKIL, SLA, SLAMF1, SLAMF6, SLAMF7, SLAMF8, SLAMF9, SLC10A5, SLC19A2, SLC25A32, SLC25A44, SLC26A7, SLC26A9, SLC27A3, SLC2A2, SLC30A10, SLC30A8, SLC33A1, SLC35F3, SLC39A1, SLC41A1, SLC45A3, SLC45A4, SLC50A1, SLC7A13, SLC7A14, SLC9C2, SLCO5A1, SLURP1, SMCP, SMG5, SMG7, SMYD2, SMYD3, SNAP47, SNAPIN, SNRPE, SNTB1, SNX16, SNX27, SNX31, SOAT1, SOX13, SPAG1, SPATA16, SPATA17, SPATA45, SPATA46, SPATC1, SPMIP3, SPRR1A, SPRR1B, SPRR2A, SPRR2B, SPRR2D, SPRR2E, SPRR2F, SPRR2G, SPRR3, SPRR4, SPRTN, SPTA1, SPTSSB, SQLE, SRP9, SSR2, SSR3, SST, ST3GAL1, STAU2, STK3, STMN2, STUM, STX6, SUCO, SULF1, SUSD4, SUV39H2, SV2A, SWT1, SYBU, SYT11, SYT14, SYT2, TADA1, TAF1A, TAF2, TAF3, TAF5L, TAGLN2, TARBP1, TARS2, TASOR2, TATDN1, TATDN3, TBC1D31, TBCE, TBL1XR1, TBX19, TCF24, TCHH, TCHHL1, TDRD10, TDRD5, TDRKH, TEDDM1, TERF1, TEX35, TFB2M, TG, TGFB2, TGS1, THBS3, THEM4, THEM5, THEM6, TIGD5, TIMM17A, TIPARP, TIPE2, TIPRL, TLR5, TM4SF1, TM4SF4, TMCO1, TMEM183A, TMEM212, TMEM44, TMEM63A, TMEM64, TMEM65, TMEM67, TMEM68, TMEM70, TMEM71, TMEM74, TMEM79, TMEM9, TMOD4, TNFAIP8L2-SCNM1, TNFRSF11B, TNFSF10, TNFSF18, TNFSF4, TNIK, TNN, TNNI1, TNNT2, TNR, TOMM20, TOMM40L, TOP1MT, TOR1AIP1, TOR1AIP2, TOR3A, TOX, TP53BP2, TP53INP1, TPD52, TPM3, TPR, TRAF3IP3, TRAM1, TRAPPC9, TRHR, TRIB1, TRIM11, TRIM17, TRIM46, TRIM55, TRIM67, TRIQK, TRMT1L, TRPA1, TRPS1, TSACC, TSEN15, TSNARE1, TSNAX, TSPYL5, TSTD1, TTC13, TTC24, TTPA, TUBAL3, TUFT1, TYW2, UAP1, UBAP2L, UBE2Q1, UBE2T, UBE2W, UBQLN4, UBR5, UBXN2B, UCHL5, UCK2, UCMA, UCN3, UFC1, UHMK1, UPF2, UQCRB, URB2, USF1, USH2A, USP13, USP21, USP6NL, UTP23, UTP25, UTS2B, VAMP4, VANGL2, VASH2, VCPIP1, VEPH1, VHLL, VIRMA, VN1R5, VPS13B, VPS45, VPS72, VSIG8, VXN, WASHC5, WDR26, WDR37, WDR64, WDR97, WNK1, WNT3A, WNT5B, WNT9A, WWP1, XCL1, XCL2, XKR9, XPR1, XXYLT1, YOD1, YTHDF3, YWHAZ, YY1AP1, ZBED6, ZBTB10, ZBTB18, ZBTB37, ZBTB41, ZBTB7B, ZC2HC1A, ZC3H11A, ZC3H3, ZFAND1, ZFAT, ZFHX4, ZFP41, ZFPM2, ZHX1, ZHX2, ZMAT3, ZNF124, ZNF281, ZNF496, ZNF572, ZNF623, ZNF639, ZNF648, ZNF669, ZNF670, ZNF678, ZNF687, ZNF695, ZNF696, ZNF704, ZNF706, ZNF707, ZP4
Column: medi-95-e4321-s001.xls-CNA-Gene

Genes (707): A1CF, A2ML1, AANAT, ABHD12B, ACE2, ACER1, ACKR1, ACRBP, ACSBG2, ACSL4, ACTRT2, ACY3, ADAMDEC1, ADGRE1, ADGRE3, AGXT2, AHSP, AIFM1, AIM2, ALDH1A3, ALOX5AP, ANKRD7, AOAH, APCS, APOB, APOBEC1, APOBEC3A, APOC2, AQP2, AQP5, ARHGAP15, ARHGAP32, ARL11, ART1, ASB5, ASIC4, ATRX, AZGP1, AZU1, BATF, BBOX1, BCAS1, BCL2L14, BDKRB1, BGN, BIN2, BLK, BMP10, BPI, BPIFA1, BPIFA3, BPIFB3, BPIFB4, BPIFB6, BTNL2, BTNL9, C11orf16, C16orf54, C16orf78, C19orf18, C1QA, C1QB, C5AR1, C8A, C8G, CABP5, CACNG5, CALCB, CALML5, CAMK1G, CAMK2A, CAMP, CARD6, CASP14, CASP8, CATSPER3, CBFA2T3, CCDC198, CCDC42, CCDC47, CCL11, CCL18, CCL5, CCL7, CCL8, CCR6, CCR7, CCR8, CCT8L2, CD101, CD160, CD1B, CD1C, CD1D, CD1E, CD22, CD244, CD28, CD300C, CD33, CD3D, CD40LG, CD5, CD69, CD79A, CD80, CD84, CD86, CD93, CDCA3, CDH20, CDH4, CEACAM19, CEACAM4, CEACAM5, CEACAM7, CEACAM8, CEBPE, CELF2, CEP15, CFAP107, CHI3L1, CHI3L2, CHRM1, CHRNA6, CHRNE, CHST4, CIITA, CIMIP1, CIMIP4, CLDN16, CLDN4, CLDN8, CLEC2A, CLEC2D, CLEC4E, CLEC7A, CLRN3, COL8A2, COL9A1, COLEC10, COQ3, CORO6, CP, CPA3, CPO, CRTAM, CRYBB1, CRYGN, CSNK1A1L, CST1, CST2, CST4, CST5, CST7, CST8, CST9L, CSTF2, CTHRC1, CTLA4, CTSG, CX3CR1, CXCL17, CXCR5, CYB5R2, CYFIP2, CYP11B1, CYP4F12, CYP4F3, CYTIP, DAPK1, DAPP1, DCAF4, DCAF4L2, DCLRE1A, DEFA4, DEFA5, DEFB118, DEFB119, DEFB123, DEFB126, DENND2D, DIRAS3, DKC1, DMBT1, DNAI2, DNAJB13, DNAJB8, DNAJC5B, DNTT, DOCK8, DOK2, DRC7, EBI3, EDA2R, EHF, ELAC1, ELF5, ENPP3, EPB41L1, EPDR1, EPHA1, EPHX4, EPPIN, FAM107B, FAM124B, FAM186B, FAM216B, FAM50A, FANCA, FCAR, FCER1A, FCGR3A, FCGR3B, FCN1, FCN2, FCRL3, FFAR1, FFAR2, FFAR3, FGF19, FGF21, FGF23, FGF6, FLG, FOLR2, FOXH1, FOXI1, FPR1, FPR3, FSCB, FTHL17, FUT2, FUT3, FXYD4, FXYD7, FYB1, G6PC1, GABRE, GABRP, GALNTL5, GAPT, GARIN3, GARIN4, GBP4, GCSAML, GIP, GJA10, GJD4, GK2, GLRX, GML, GNA15, GNL3L, GNLY, GP2, GPR132, GPR141, GPR142, GPR174, GPR32, GPR4, GPR55, GPR65, GRIK4, GRM4, GRM8, GSDMC, GSTA3, GTSF1, GZMH, GZMM, H2BC11, HAO2, HAVCR2, HBB, HBE1, HBG1, HCAR3, HECW1, HGFAC, HHATL, HLA-DMA, HLA-DOB, HLA-DQA2, HLA-DRA, HMGB3, HMGCL, HPGDS, HSPB3, HTR1D, HTR3D, HTRA4, IDO1, IFI16, IFI44, IFNA8, IGFN1, IGLL1, IL10, IL11, IL12RB2, IL13RA2, IL17A, IL18, IL1B, IL1R2, IL21R, IL25, IL2RA, IL2RG, IL36G, IL5RA, IL9, IMP4, INSL6, IPCEF1, IQCF1, IRAG2, IRF6, ISG20, ITGB6, ITIH2, ITK, IVL, IYD, KCNAB2, KCNU1, KIFC2, KIR3DL3, KISS1, KLK12, KLK2, KLK3, KLK4, KLK9, KRT1, KRT19, KRT26, KRT27, KRT39, KRT76, KRT78, KRT80, KRTAP15-1, KRTAP19-2, KRTAP19-3, KRTAP20-1, KRTAP8-1, KRTDAP, KSR1, LAD1, LAIR1, LAMB3, LAMC2, LAMP2, LCE1A, LCE1F, LCE2A, LCE2B, LCE2C, LCE2D, LCE3D, LCE3E, LCE4A, LCE5A, LCP1, LCP2, LIF, LILRA1, LILRA2, LILRA3, LILRA4, LILRB2, LILRB4, LILRB5, LIPH, LPCAT2, LRG1, LRRC15, LRRC25, LTA, LTF, LY6D, MACC1, MAEL, MAG, MAGEA4, MAGEB4, MAGED2, MAGEL2, MAGT1, MANBAL, MAPK13, MC3R, MCTS1, MESP1, MGST1, MGST2, MIA, MID2, MKRN3, MMP10, MMP26, MMP3, MNDA, MOB3A, MOGAT2, MORC1, MOSPD1, MPO, MRGPRX1, MS4A1, MS4A15, MS4A2, MS4A3, MS4A5, MS4A7, MST1R, MT4, MTM1, MUC13, MUC17, MYBPH, MYH1, MYH2, MYH4, MYO18B, MYOZ2, NCF4, NCKAP1L, NECTIN4, NET1, NEUROD6, NKAP, NKG7, NKX6-3, NLRP10, NLRP12, NLRP3, NLRP8, NLRP9, NME8, NMUR2, NOL3, NOX1, NPSR1, NXF3, NXNL1, NXPE1, ODAD1, OLFM4, OPCML, OR10A4, OR10H2, OR10H3, OR10J1, OR12D2, OR12D3, OR1A2, OR1D2, OR3A3, OR51B4, OR51E2, OR5P3, OR6A2, OR8B8, OSM, P2RY10, PAEP, PAPPA2, PARVG, PATE1, PAX4, PBDC1, PCMT1, PDILT, PDYN, PGC, PHKA1, PID1, PLA2G2A, PLA2G2D, PLAC1, PLCB2, PLEK, PLEKHS1, PLG, PMEPA1, PNLIP, PNLIPRP2, PNOC, POLR3K, POP1, POTED, PPP1R36, PRAMEF1, PRAMEF2, PRB1, PRF1, PRKG2, PROM1, PRR15L, PRSS55, PRTN3, PSCA, PSG2, PSG3, PSG9, PTK6, PTPN22, PTPN6, PTPRH, PYHIN1, RAB25, RAG1, RAI2, RAMP1, RAP2C, RAPGEF1, RBBP4, RBM3, RBM38, RBMX, RBMXL2, RBP3, RBP7, RDH8, REG1A, REG1B, REG3A, RETNLB, RGSL1, RIMBP2, RLIM, RLN1, RLN2, RNASE3, ROS1, RPGR, RPL10, RPL36A, RPL39, RRAGB, RTL8C, RWDD2B, S100A14, S100A8, S100A9, S100P, S1PR4, SACK1A, SASH3, SBSN, SCARA5, SCGB1A1, SCGB1D1, SCGB2A1, SCGB2A2, SCGB3A2, SCML1, SEC14L3, SEC14L4, SELENBP1, SELPLG, SERPINA6, SERPINA7, SERPINB10, SERPINB2, SFT2D3, SFTPC, SGK2, SH2D1A, SH3KBP1, SHC3, SHROOM1, SIGLEC12, SIGLEC7, SIGLEC9, SIRPB1, SIRPD, SIRPG, SLAMF6, SLAMF7, SLC10A2, SLC10A3, SLC11A1, SLC14A1, SLC16A7, SLC22A12, SLC25A14, SLC25A33, SLC2A7, SLC36A3, SLC4A1, SLC5A1, SLC5A4, SLC6A12, SLC8A1, SLN, SLPI, SLURP1, SMAD2, SMCP, SNX31, SP140, SPACA7, SPATA16, SPATA19, SPATA31G1, SPATS1, SPINK5, SPINK7, SPMIP10, SPN, SPOCK2, SPP2, SPRR1A, SPRR1B, SPRR2A, SPTA1, SRPK3, SSX3, STEAP4, STEEP1, STMN4, STOM, SULT2A1, SVOPL, SYNE3, SYNGR2, TAAR6, TAGAP, TAS2R16, TBC1D10C, TBC1D21, TCN1, TCP10L, TECTA, TEKT4, TEKT5, TEX15, TGM3, TGM6, TIGD2, TIGIT, TINAG, TINAGL1, TIPE2, TM4SF1, TM4SF19, TM4SF4, TMEM156, TMEM71, TMIGD2, TNF, TNFAIP8, TNFRSF10A, TNFRSF18, TNFRSF9, TNFSF14, TNFSF8, TNNT2, TNP1, TPO, TPSAB1, TPSB2, TPSD1, TRAF1, TRAF3IP3, TREM1, TREML2, TRIM15, TRIM22, TRIM40, TRIM51, TRIM69, TRPV5, TSPAN16, TSPAN18, TSTD1, UBQLN3, UMOD, UNC93A, UTP14A, VBP1, VCX, VGLL1, VHL, VNN2, VPREB1, VTCN1, VTN, VWCE, WDR44, WDR45, WFDC6, WFDC9, WNT10B, XAGE5, XDH, XK, ZBTB16, ZBTB33, ZG16B, ZNF536, ZNF80
Column: medi-95-e4321-s001.xls-Methylation-Gene

Paper: PMC5265847 (part 2 of 3)
